Gene lists read by software from the paper's tables and supplementary files (Rummagene). Names were converted to human gene symbols, whatever the organism studied; row order is not kept.

Genes (7): ALB, ALDOA, CSN1S1, CSN2, CSN3, LYZ, PRSS1
Column: 41467_2024_54643_MOESM1_ESM.pdf-5-Unnamed_3

Genes (24): CD109, CD14, CD163, CD177, CD180, CD19, CD1C, CD37, CD4, CD44, CD47, CD48, CD53, CD63, CD72, CD74, CD79B, CD81, CD82, CD8A, CD9, CD99, COL4A1, SLC3A2
Column: 41467_2024_54643_MOESM4_ESM.xlsx-c-CD-Markers_Spleen-Unnamed_1

Genes (56): AKT1, AKT2, BCL10, BLNK, BTK, CARD11, CD19, CD22, CD72, CD79B, CD81, CHUK, CR2, DAPP1, FCGR2B, GRB2, GSK3B, IFITM1, IKBKB, IKBKG, INPP5D, INPPL1, KRAS, LILRB1, LILRB2, LILRB5, LYN, MALT1, MAP2K1, MAP2K2, MAPK1, MAPK3, NFATC1, NFATC2, NFKB1, NFKBIE, NRAS, PIK3AP1, PIK3CD, PIK3R1, PIK3R2, PLCG2, PPP3CA, PPP3CB, PPP3CC, PPP3R1, PRKCB, PTPN6, RAC1, RAC2, RAF1, RELA, SYK, VAV1, VAV2, VAV3
Column: 41467_2024_54643_MOESM4_ESM.xlsx-d-BCR-Signaling_Spleen-Unnamed_1; 41467_2024_54643_MOESM7_ESM.xlsx-Fig3b-Genes

Genes (2368): A2M, A2ML1, AARS1, ABCB6, ABCB9, ABCE1, ABCF1, ABHD10, ABHD14B, ABHD6, ABI1, ABI3, ACAA1, ACAA2, ACAD8, ACAD9, ACADM, ACADS, ACADVL, ACAP2, ACAT1, ACAT2, ACBD3, ACIN1, ACLY, ACO1, ACO2, ACOT13, ACOT7, ACOT9, ACOX1, ACP1, ACSL1, ACTA1, ACTBL2, ACTG2, ACTL6A, ACTN1, ACTN4, ACTR1A, ACTR2, ACTR3, ACY1, ACYP2, ADA2, ADAM10, ADAR, ADD1, ADD3, ADGRL2, ADH1B, ADH5, ADIRF, ADK, ADPRS, ADSL, ADSS2, AFAP1L2, AFG3L2, AGA, AGFG1, AGL, AGXT2, AHCY, AHCYL2, AHNAK, AHSA1, AHSP, AIF1, AIF1L, AIFM1, AIMP1, AIMP2, AIP, AK1, AK2, AK3, AK4, AKAP12, AKAP17A, AKAP9, AKR1A1, AKR1B1, AKR1E2, AKR7A2, ALAD, ALB, ALDH16A1, ALDH18A1, ALDH1A1, ALDH1A3, ALDH1B1, ALDH2, ALDH3A2, ALDH4A1, ALDH5A1, ALDH6A1, ALDH7A1, ALDH9A1, ALDOA, ALDOC, ALOX12B, ALOX5, ALOX5AP, ALOXE3, ALYREF, AMDHD2, AMPD2, AMPD3, ANK1, ANKFY1, ANKHD1, ANP32A, ANP32B, ANP32E, ANXA1, ANXA11, ANXA13, ANXA2, ANXA3, ANXA4, ANXA5, ANXA6, ANXA7, AOC3, AP1B1, AP1G1, AP1M1, AP1S2, AP2A1, AP2A2, AP2B1, AP2M1, AP2S1, AP3B1, AP3D1, AP3M1, APBB1IP, APCS, APEH, APEX1, API5, APMAP, APOA1, APOA4, APOB, APOD, APOE, APOH, APOL2, APPL1, APRT, AQR, ARAP1, ARCN1, ARF1, ARF4, ARF5, ARF6, ARFIP1, ARG1, ARGLU1, ARHGAP1, ARHGAP17, ARHGAP25, ARHGAP4, ARHGAP45, ARHGDIA, ARHGDIB, ARHGEF1, ARHGEF2, ARHGEF6, ARIH1, ARL1, ARL6IP5, ARL8B, ARPC1A, ARPC1B, ARPC2, ARPC3, ARPC4, ARPC5, ARPC5L, ARRB1, ASAH1, ASL, ATG3, ATIC, ATL3, ATOX1, ATP13A1, ATP1A1, ATP1B1, ATP1B3, ATP2A2, ATP2A3, ATP2B1, ATP5F1A, ATP5F1B, ATP5F1C, ATP5F1D, ATP5ME, ATP5MG, ATP5MJ, ATP5MK, ATP5PB, ATP5PD, ATP5PF, ATP5PO, ATP6AP1, ATP6V0A1, ATP6V0D1, ATP6V1A, ATP6V1B2, ATP6V1C1, ATP6V1E1, ATP6V1F, ATP6V1G1, ATP6V1H, AUH, AZGP1, AZU1, B2M, BACC1, BAG6, BANF1, BASP1, BAX, BCAP31, BCAT2, BCL2L13, BCLAF1, BDH2, BID, BIN2, BKGD, BLMH, BLVRA, BLVRB, BNIP1, BOLA2, BPGM, BPI, BPIFA3, BPNT1, BRCC3, BRI3BP, BRIX1, BRK1, BROX, BSG, BST2, BTF3, BTF3L4, BTK, BUB3, BZW1, BZW2, C11orf68, C1QB, C1QBP, C1QC, C3, C9, CA1, CA2, CAB39, CACYBP, CAD, CALD1, CALML3, CALML5, CALR, CALU, CAMK2D, CAMP, CAND1, CANX, CAP1, CAPG, CAPN1, CAPN2, CAPN7, CAPNS1, CAPRIN1, CAPZA1, CAPZA2, CAPZB, CARHSP1, CARS1, CASP1, CASP14, CASP3, CASP8, CAST, CAT, CAV1, CAVIN1, CAVIN2, CBFB, CBR1, CBX1, CBX3, CCAR1, CCAR2, CCDC22, CCDC51, CCDC6, CCS, CCT2, CCT3, CCT4, CCT5, CCT6A, CCT6B, CCT7, CCT8, CD177, CD1D, CD2AP, CD36, CD44, CD46, CD47, CD59, CD5L, CD74, CD9, CD99, CDC37, CDC42, CDC42EP1, CDC50A, CDC5L, CDH11, CDK11A, CDK5RAP3, CDS2, CDSN, CDV3, CEACAM6, CEP41, CES1, CFB, CFH, CFHR1, CFL1, CGGBP1, CHCHD3, CHD4, CHERP, CHI3L1, CHID1, CHMP1B, CHMP2A, CHMP4A, CHMP4B, CHMP6, CHORDC1, CHP1, CHTOP, CIAO1, CIAPIN1, CIP2A, CIRBP, CISD1, CISD2, CIT, CKAP4, CKAP5, CKMT1A, CLC, CLIC1, CLIC2, CLIC4, CLINT1, CLPP, CLPX, CLTA, CLTB, CLTC, CLU, CMAS, CMPK1, CNDP2, CNN2, CNN3, CNOT1, CNP, CNPY2, CNTLN, CNTRL, COL14A1, COL18A1, COL1A1, COL1A2, COL3A1, COL4A1, COL4A2, COL6A1, COL6A2, COL6A3, COL7A1, COMMD2, COMT, COPA, COPB1, COPB2, COPE, COPG1, COPG2, COPS2, COPS3, COPS4, COPS5, COPS6, COPS8, COPZ1, CORO1A, CORO1B, CORO1C, CORO7, COTL1, COX17, COX4I1, COX5A, COX5B, COX6C, COX7A2, COX7C, COXFA4, CP, CPA4, CPB1, CPNE1, CPNE3, CPPED1, CPSF6, CPSF7, CPT1A, CPT2, CPVL, CRABP1, CRAT, CREB1, CRIP1, CRIP2, CRKL, CRLF3, CRMP1, CRP, CRYL1, CRYZ, CS, CSDE1, CSE1L, CSK, CSNK1A1, CSNK2A1, CSNK2B, CSRP1, CSRP2, CST1, CST3, CST6, CSTA, CSTB, CTBP1, CTBP2, CTBS, CTNNA1, CTNNB1, CTNND1, CTSA, CTSB, CTSC, CTSD, CTSG, CTSH, CTSS, CTSZ, CTTN, CUL1, CUL3, CUL5, CUTC, CYB5A, CYB5B, CYB5R1, CYB5R3, CYBA, CYBB, CYBC1, CYC1, CYCS, CYFIP1, CYP3A7, CYRIA, CYRIB, CZIB, DAD1, DAP, DARS1, DAZAP1, DBI, DBNL, DBT, DCD, DCK, DCPH1, DCPS, DCTN1, DCTN2, DCTN3, DCUN1D1, DCXR, DDAH1, DDAH2, DDB1, DDI2, DDOST, DDRGK1, DDT, DDX1, DDX17, DDX19A, DDX21, DDX23, DDX24, DDX39A, DDX39B, DDX3X, DDX46, DDX5, DDX6, DECR1, DEF6, DEK, DERA, DES, DGKA, DGLUCY, DHRS4, DHRS7, DHX15, DHX9, DIABLO, DIAPH1, DKC1, DLAT, DLD, DLST, DMBT1, DMTN, DNAJA1, DNAJA2, DNAJB1, DNAJB11, DNAJC13, DNAJC7, DNAJC8, DNAJC9, DNM1, DNM1L, DNM2, DNPEP, DNPH1, DOCK10, DOCK2, DOCK8, DOK3, DPM1, DPM3, DPP3, DPP4, DPP7, DPY30, DPYD, DPYSL2, DPYSL3, DRG1, DRG2, DSC1, DSC3, DSG1, DSP, DSTN, DTD1, DTNBP1, DTYMK, DUSP3, DUT, DYNC1H1, DYNC1I2, DYNC1LI1, DYNC1LI2, DYNLL1, DYNLRB1, DYSF, DZIP1, ECH1, ECHDC1, ECHS1, ECI1, ECM1, EDC4, EDF1, EEA1, EEF1A1, EEF1B2, EEF1D, EEF1E1, EEF1G, EEF2, EFHD2, EFTUD2, EHD1, EHD2, EHD3, EHD4, EIF2A, EIF2B1, EIF2B4, EIF2B5, EIF2S1, EIF2S2, EIF2S3, EIF3A, EIF3B, EIF3C, EIF3D, EIF3E, EIF3F, EIF3G, EIF3H, EIF3I, EIF3J, EIF3K, EIF3L, EIF4A1, EIF4A2, EIF4A3, EIF4B, EIF4E, EIF4G1, EIF4G2, EIF4H, EIF5, EIF5A, EIF5B, EIF6, ELANE, ELAVL1, ELAVL4, ELFN1, ELMO1, ELOB, ELOC, EMC2, EMD, EMILIN1, EML2, EML3, EML4, ENDOD1, ENG, ENO1, ENO2, ENY2, EPB41, EPB41L2, EPB41L3, EPB42, EPHX1, EPHX2, EPPK1, EPRS1, EPS15, EPS15L1, ERAP1, ERAP2, ERBIN, ERGIC1, ERH, ERLIN1, ERLIN2, ERO1A, ERP29, ERP44, ESD, ESRRB, ESYT1, ETF1, ETFA, ETFB, ETHE1, EVL, EVPL, EWSR1, EXOC1, EXOC3, EXOC4, EXOC7, EZR, F11R, F13A1, F9, FABP3, FABP5, FAF2, FAH, FAM114A2, FAM120A, FAM162A, FARSA, FARSB, FASN, FAT1, FAU, FBL, FBLL1, FBLN1, FBN1, FBP1, FBXO41, FCER1G, FDPS, FDXR, FERMT2, FERMT3, FGA, FGB, FGD2, FGG, FGL1, FH, FHL1, FIS1, FKBP15, FKBP1A, FKBP2, FKBP3, FKBP4, FKBP5, FKBP9, FLCN, FLG, FLG2, FLII, FLNA, FLNB, FLOT1, FLOT2, FMNL1, FN1, FN3KRP, FNBP1, FNTA, FRK, FSCN1, FTH1, FTL, FUBP1, FUBP3, FUCA1, FUNDC2, FUS, FYB1, G3BP1, G3BP2, G6PD, GAA, GALE, GALK1, GALNT11, GANAB, GAPDH, GAR1, GARS1, GART, GATD1, GATM, GBA1, GBE1, GBP1, GBP2, GC, GCA, GCDH, GCLC, GCLM, GCN1, GDA, GDI1, GDI2, GDPD3, GET3, GFM1, GFPT1, GFUS, GGCT, GGH, GIMAP1, GIMAP4, GIMAP8, GIT2, GLA, GLG1, GLIPR2, GLO1, GLOD4, GLRX, GLRX3, GLS, GLTP, GLUD1, GLYR1, GM2A, GMFB, GMFG, GMIP, GMPPA, GMPPB, GMPR2, GMPS, GNA13, GNAI2, GNAS, GNB1, GNB4, GNG12, GNG2, GNG5, GNPDA1, GNPDA2, GNS, GOLGA3, GORASP2, GOT1, GOT2, GP1BA, GP1BB, GPD1L, GPD2, GPI, GPNMB, GPS1, GPSM3, GPX1, GPX4, GRB2, GRHPR, GRID2, GRK2, GSDMA, GSDMD, GSN, GSPT1, GSR, GSS, GSTK1, GSTM2, GSTM3, GSTO1, GSTP1, GSTT1, GTF2I, GTPBP1, GUK1, GUSB, GYG1, GYPC, GYS1, H1-0, H1-10, H1-2, H1-3, H1-4, H1-5, H2AC21, H2AX, H2BC26, H2BC5, H3-3A, H3-7, H4C1, H6PD, HACD3, HADH, HADHA, HADHB, HAGH, HAL, HARS1, HBA1, HBB, HBD, HBG1, HBG2, HCFC1, HCK, HCLS1, HDAC6, HDGF, HDGFL2, HDHD2, HDHD5, HDLBP, HEBP1, HEBP2, HERC1, HES6, HEXA, HEXB, HGS, HIBADH, HIBCH, HINT1, HINT2, HK1, HK3, HLA-A, HLA-B, HLA-C, HLA-DPA1, HLA-DRA, HLA-DRB1, HLA-DRB3, HMBS, HMGA1, HMGB1, HMGB2, HMGCL, HMGN1, HMGN4, HMOX1, HNMT, HNRNPA0, HNRNPA1, HNRNPA2B1, HNRNPA3, HNRNPAB, HNRNPC, HNRNPD, HNRNPDL, HNRNPF, HNRNPH1, HNRNPH2, HNRNPH3, HNRNPK, HNRNPL, HNRNPM, HNRNPR, HNRNPU, HNRNPUL1, HNRNPUL2, HP, HP1BP3, HPCAL1, HPRT1, HRNR, HS1BP3, HSBP1, HSD11B2, HSD17B10, HSD17B11, HSD17B12, HSD17B4, HSD17B8, HSDL2, HSF1, HSP90AA1, HSP90AB1, HSP90B1, HSPA12B, HSPA1L, HSPA2, HSPA4, HSPA5, HSPA6, HSPA8, HSPA9, HSPB1, HSPD1, HSPE1, HSPG2, HSPH1, HTATIP2, HUWE1, HVCN1, HYOU1, IAH1, IARS1, IARS2, ICAM1, ICAM3, IDE, IDH1, IDH2, IDH3A, IDH3B, IDH3G, IER3IP1, IFI16, IFI30, IFI35, IFIT2, IFIT3, IGF2BP2, IGF2R, IGLL5, IL16, IL18, ILF2, ILF3, ILK, ILKAP, IMMT, IMPA1, IMPA2, IMPDH1, IMPDH2, INF2, INPP5D, INPP5K, IPO5, IPO7, IQGAP1, IQGAP2, IQSEC1, ISG15, ISOC1, IST1, ISYNA1, ITGA1, ITGA2, ITGA2B, ITGA3, ITGA4, ITGA6, ITGAL, ITGAM, ITGAX, ITGB1, ITGB2, ITGB3, ITGB6, ITIH2, ITIH4, ITPA, IVD, JAM3, JCHAIN, JPT1, JUP, KANK2, KARS1, KAT8, KCNAB2, KCTD12, KGD4, KHDRBS1, KHSRP, KIF21B, KIF2A, KIF5B, KIF7, KLK10, KMT2A, KPLCE, KPNB1, KPRP, KRT1, KRT10, KRT13, KRT14, KRT16, KRT17, KRT18, KRT19, KRT2, KRT23, KRT25, KRT3, KRT4, KRT5, KRT6A, KRT6B, KRT7, KRT72, KRT77, KRT78, KRT79, KRT8, KRT80, KRT84, KRT85, KRT86, KRT9, KTN1, KYAT3, LACRT, LACTB, LAMB2, LAMC1, LAMP1, LAMP2, LAMTOR1, LAMTOR2, LAMTOR3, LAMTOR5, LANCL1, LAP3, LARS1, LASP1, LBR, LCN1, LCN2, LCP1, LCP2, LDHA, LDHB, LEMD2, LETM1, LGALS1, LGALS3, LGALS7, LGALS9, LGALSL, LGI1, LGSN, LHPP, LIMA1, LIMS1, LIPA, LMAN1, LMAN2, LMCD1, LMNA, LMNB1, LMNB2, LNPEP, LNPK, LONP1, LPP, LRBA, LRG1, LRP1, LRPPRC, LRRC47, LRRC59, LRRFIP1, LRRK1, LRSAM1, LSM12, LSM2, LSM3, LSM4, LSM6, LSM7, LSM8, LSP1, LTA4H, LTBP1, LTF, LUC7L2, LUM, LXN, LYN, LYPLA1, LYZ, LZIC, M6PR, MACF1, MACROH2A1, MAGED2, MAGOHB, MAGT1, MAN2B1, MANF, MAP1B, MAP1S, MAP2K1, MAP4, MAPK1, MAPK14, MAPK3, MAPRE1, MAPRE2, MARCKS, MARCKSL1, MARS1, MAT2A, MAT2B, MATR3, MAVS, MCM3AP, MCTS1, MDH1, MDH2, ME1, ME2, MECP2, MEMO1, MESD, MGST2, MGST3, MIEN1, MIF, MIX23, MLEC, MMP8, MMP9, MMRN1, MNDA, MOGS, MORC2, MPI, MPO, MPST, MRC1, MRE11, MRPL12, MRPS34, MRPS35, MSN, MSRA, MT-CO2, MTA2, MTAP, MTCH2, MTDH, MTHFD1, MTPN, MTREX, MUCL1, MVD, MVP, MX1, MX2, MYADM, MYCBP, MYD88, MYDGF, MYG1, MYH10, MYH11, MYH14, MYH6, MYH7, MYH8, MYH9, MYL6, MYL9, MYLK, MYLK4, MYO18A, MYO1B, MYO1C, MYO1D, MYO1F, MYO1G, MYO9B, MYOF, NAA10, NAA15, NACA, NAE1, NAGA, NAGK, NAMPT, NANOS3, NANS, NAP1L1, NAP1L4, NAPA, NAPRT, NARS1, NARS2, NASP, NAT14, NAXE, NCBP1, NCBP2AS2, NCCRP1, NCEH1, NCF1, NCF2, NCF4, NCK2, NCKAP1, NCKAP1L, NCLN, NCOA5, NCSTN, NDRG2, NDUFA1, NDUFA10, NDUFA12, NDUFA13, NDUFA2, NDUFA5, NDUFA6, NDUFA7, NDUFA8, NDUFA9, NDUFB1, NDUFB10, NDUFB3, NDUFB4, NDUFB5, NDUFB9, NDUFC2, NDUFS1, NDUFS2, NDUFS3, NDUFS4, NDUFS5, NDUFS6, NDUFS8, NDUFV1, NDUFV2, NECAP2, NEDD8, NEK7, NEK9, NELFA, NELFB, NES, NEU2, NFE2L1, NFKB1, NFKB2, NHERF1, NHERF2, NHLRC2, NIBAN1, NIBAN2, NID1, NIF3L1, NIPSNAP1, NIPSNAP2, NIPSNAP3A, NIT1, NIT2, NKIRAS1, NME1, NME2, NME3, NMI, NMT1, NNMT, NNT, NOLC1, NOMO1, NONO, NOP2, NOP56, NOP58, NPC2, NPEPL1, NPEPPS, NPL, NPM1, NQO2, NRP1, NSF, NSFL1C, NT5C, NT5DC1, NTPCR, NUBP1, NUCB1, NUCKS1, NUCLEOLIN, NUDC, NUDCD1, NUDT16, NUDT21, NUDT3, NUDT5, NUMA1, NUMB, NUP155, NUP205, NUP210, NUP93, NUTF2, OAS2, OCIAD1, OGA, OGDH, OGFR, OGT, OLA1, OLFM4, OPA1, OPA3, ORC6, ORM1, OSBP, OSGEP, OSTF1, OTUB1, OXCT1, OXSR1, P4HB, PA2G4, PABPC1, PABPC4, PABPN1, PACS1, PACSIN2, PADI4, PAFAH1B1, PAFAH1B3, PAICS, PAK2, PALLD, PALM2AKAP2, PARK7, PARP1, PARVA, PARVB, PAXX, PBDC1, PC, PCBD1, PCBP1, PCBP2, PCCA, PCCB, PCK2, PCMT1, PCNA, PCNP, PCYOX1, PCYT1A, PDCD10, PDCD4, PDCD5, PDCD6, PDCD6IP, PDHA1, PDHB, PDIA3, PDIA4, PDIA5, PDIA6, PDLIM1, PDLIM2, PDLIM4, PDLIM5, PDLIM7, PDS5B, PDXK, PEA15, PEBP1, PECAM1, PEF1, PEPD, PEX11B, PF4, PFAS, PFDN1, PFDN2, PFDN4, PFDN5, PFDN6, PFKL, PFKM, PFKP, PFN1, PFN2, PFN3, PGAM1, PGAM5, PGD, PGK1, PGK2, PGLS, PGM1, PGM2, PGM5, PGRMC1, PGRMC2, PHB1, PHB2, PHGDH, PHYKPL, PI4K2A, PICALM, PIGR, PIK3AP1, PIK3R1, PIN1, PIN4, PIP, PIP4K2A, PITHD1, PITPNA, PITPNB, PKM, PKN1, PKP1, PKP3, PLAA, PLBD1, PLBD2, PLCG2, PLCH1, PLD3, PLEC, PLEK, PLEKHO2, PLIN3, PLOD3, PLP2, PLPBP, PLRG1, PLS3, PLXNB2, PML, PMM2, PMPCB, PMVK, PNLIP, PNP, PNPO, PODXL, POF1B, POLR2A, POLR2B, POLR2E, PON3, POR, PPA1, PPA2, PPBP, PPCS, PPFIA4, PPIA, PPIB, PPID, PPIF, PPIH, PPIL1, PPIL3, PPL, PPM1A, PPM1B, PPM1F, PPM1G, PPME1, PPP1CA, PPP1CB, PPP1CC, PPP1R12A, PPP1R18, PPP1R7, PPP1R9B, PPP2CB, PPP2R1A, PPP2R2A, PPP2R5A, PPP3CA, PPP3R1, PPP5C, PPP6C, PPT1, PQBP1, PRCP, PRDX1, PRDX2, PRDX3, PRDX4, PRDX5, PRDX6, PREP, PREX1, PRH1, PRKAA1, PRKAG1, PRKAR1A, PRKAR2A, PRKCB, PRKCD, PRKCSH, PRKDC, PRKRA, PRMT1, PRMT5, PRPF19, PRPF3, PRPF31, PRPF40A, PRPF6, PRPF8, PRPS1, PRPS2, PRPSAP2, PRRC1, PRSS1, PRSS3, PRTN3, PSAP, PSAT1, PSIP1, PSMA1, PSMA2, PSMA3, PSMA4, PSMA5, PSMA6, PSMA7, PSMB1, PSMB10, PSMB2, PSMB3, PSMB4, PSMB5, PSMB6, PSMB7, PSMB8, PSMB9, PSMC1, PSMC2, PSMC3, PSMC4, PSMC5, PSMC6, PSMD1, PSMD11, PSMD12, PSMD13, PSMD14, PSMD2, PSMD3, PSMD4, PSMD5, PSMD6, PSMD7, PSMD8, PSMD9, PSME1, PSME2, PSME3, PSMF1, PSPC1, PSTPIP2, PTBP1, PTER, PTGES3, PTGS1, PTMA, PTMS, PTPA, PTPN1, PTPN11, PTPN6, PTPRC, PTPRJ, PTRHD1, PUF60, PURA, PURB, PXDN, PYCARD, PYCR1, PYCR3, PYGB, PYGL, PYM1, QARS1, QDPR, QKI, RAB10, RAB11B, RAB11FIP5, RAB14, RAB18, RAB1A, RAB1B, RAB21, RAB27A, RAB27B, RAB2A, RAB32, RAB33B, RAB35, RAB3D, RAB3GAP2, RAB4B, RAB5B, RAB5C, RAB6A, RAB7A, RAB8A, RAB8B, RABGGTA, RABIF, RABL6, RAC1, RAC2, RACK1, RAD21, RAD23A, RAD23B, RAD50, RAE1, RALA, RALB, RALY, RAN, RANBP1, RANBP2, RANBP3, RANGAP1, RAP1A, RAP1B, RAP1GDS1, RAP2B, RARS1, RASGRP2, RBBP4, RBBP7, RBM12, RBM14, RBM25, RBM3, RBM39, RBM4B, RBM8A, RBMX, RBMXL1, RBP1, RBP5, RCC1, RCC2, RCN1, RCSD1, RDH11, RDH14, RDX, RECQL, REEP5, RELA, RENBP, RER1, REXO2, RFTN1, RHEB, RHOA, RHOG, RHOT2, RNASE2, RNASE3, RNASE7, RNASEH2A, RNASET2, RNF213, RNH1, RNPEP, RNPS1, RO60, ROCK1, ROCK2, RP2, RPA1, RPA2, RPA3, RPAP2, RPIA, RPL10, RPL10A, RPL11, RPL12, RPL13, RPL13A, RPL14, RPL15, RPL17, RPL18, RPL18A, RPL19, RPL21, RPL22, RPL23, RPL23A, RPL24, RPL27, RPL27A, RPL28, RPL29, RPL3, RPL30, RPL31, RPL32, RPL34, RPL35, RPL35A, RPL36, RPL36AL, RPL38, RPL4, RPL5, RPL6, RPL7, RPL7A, RPL8, RPL9, RPLP0, RPLP2, RPN1, RPN2, RPRD1B, RPS10, RPS11, RPS12, RPS13, RPS14, RPS15, RPS15A, RPS16, RPS17, RPS18, RPS19, RPS2, RPS20, RPS21, RPS23, RPS24, RPS25, RPS26, RPS27, RPS27L, RPS28, RPS3, RPS3A, RPS4X, RPS5, RPS6, RPS6KA1, RPS6KA3, RPS7, RPS8, RPS9, RPSA, RRAGA, RRAS, RRAS2, RRBP1, RSL1D1, RSU1, RTCA, RTCB, RTF1, RTN1, RTN3, RTN4, RTRAF, RUFY1, RUVBL1, RUVBL2, S100A10, S100A11, S100A12, S100A13, S100A14, S100A16, S100A2, S100A4, S100A6, S100A7, S100A8, S100A9, S100P, SAA1, SACM1L, SAE1, SAFB, SAMHD1, SAMM50, SAP18, SAR1A, SAR1B, SARNP, SARS1, SART3, SBDS, SBSN, SCAMP2, SCAMP3, SCARB2, SCCPDH, SCFD1, SCG2, SCGB1D2, SCGB2A1, SCGB2A2, SCO1, SCP2, SCPEP1, SCRN1, SCRN2, SDCBP, SDHA, SDHB, SDR9C7, SEC11A, SEC22B, SEC23A, SEC23IP, SEC24C, SEC31A, SEC61A1, SEC61B, SEC62, SEH1L, SELENBP1, SELENOH, SEPTIN1, SEPTIN10, SEPTIN11, SEPTIN2, SEPTIN3, SEPTIN4, SEPTIN6, SEPTIN7, SEPTIN8, SEPTIN9, SERBP1, SERPINA1, SERPINA12, SERPINA3, SERPINB1, SERPINB10, SERPINB12, SERPINB13, SERPINB2, SERPINB3, SERPINB4, SERPINB5, SERPINB6, SERPINB7, SERPINB8, SERPINB9, SERPINC1, SERPING1, SERPINH1, SET, SF1, SF3A1, SF3A3, SF3B1, SF3B2, SF3B3, SF3B4, SF3B5, SF3B6, SFN, SFPQ, SFXN1, SFXN3, SGPL1, SGTA, SH3BGRL, SH3BGRL3, SH3BP1, SH3GL1, SH3GLB1, SH3GLB2, SH3KBP1, SHMT1, SHMT2, SHROOM3, SIPA1, SKAP2, SKIC2, SKIC8, SKP1, SLC25A1, SLC25A11, SLC25A12, SLC25A24, SLC25A3, SLC25A4, SLC25A5, SLC25A6, SLC2A1, SLC2A3, SLC35A4, SLC44A2, SLC4A1, SLFN5, SLX4IP, SMAP2, SMARCA5, SMARCC2, SMARCE1, SMC1A, SMC3, SMCHD1, SMS, SMU1, SNAP23, SNAP29, SNCA, SNCG, SND1, SNF8, SNRNP200, SNRNP40, SNRNP70, SNRPA, SNRPA1, SNRPB, SNRPB2, SNRPC, SNRPD1, SNRPD2, SNRPD3, SNRPE, SNU13, SNX1, SNX12, SNX17, SNX2, SNX27, SNX3, SNX32, SNX5, SNX6, SOD1, SOD2, SON, SORBS2, SORD, SPCS1, SPCS2, SPCS3, SPN, SPR, SPTA1, SPTAN1, SPTB, SPTBN1, SPTBN2, SPTLC1, SQOR, SRI, SRM, SRP14, SRP54, SRP68, SRP72, SRP9, SRPRA, SRPRB, SRRM1, SRRM2, SRRT, SRSF1, SRSF10, SRSF2, SRSF3, SRSF4, SRSF5, SRSF6, SRSF7, SRSF9, SSB, SSBP1, SSR1, SSR4, SSRP1, ST13, STAT1, STAT3, STAT6, STIM1, STIP1, STK10, STK24, STK4, STMN1, STOM, STOML2, STRAP, STRN, STRN3, STT3A, STT3B, STX12, STX4, STX7, STXBP2, STXBP3, SUB1, SUCLA2, SUCLG1, SUCLG2, SUGT1, SULT1A1, SUMF2, SUMO1, SUN2, SUPT16H, SURF4, SWAP70, SYK, SYNCRIP, SYNE2, SYNGR2, SYNPO2, SYPL1, TADA2B, TAF15, TAGLN, TAGLN2, TALDO1, TAOK3, TAP1, TAP2, TAPBP, TARDBP, TARS1, TBC1D15, TBCA, TBCB, TBCD, TBCK, TBL1XR1, TBXAS1, TCEA1, TCERG1, TCIRG1, TCN1, TCOF1, TCP1, TECR, TES, TF, TFAM, TFG, TFRC, TGFB1, TGFBI, TGM1, TGM2, TGM3, TGM5, THBS1, THOC2, THOP1, THRAP3, THYN1, TIA1, TIAL1, TIGAR, TIGD1, TIMM13, TINAGL1, TIPRL, TJP1, TKFC, TKT, TLN1, TM9SF3, TM9SF4, TMA7, TMED10, TMED2, TMED4, TMED7, TMED9, TMEM109, TMEM126A, TMEM205, TMEM43, TMOD3, TMPO, TMT1A, TMX1, TMX3, TMX4, TNC, TNPO1, TNS1, TNS2, TNS3, TOLLIP, TOMM40, TOMM5, TOMM70, TOP1, TOP2B, TOR1AIP1, TPD52, TPD52L2, TPI1, TPM1, TPM2, TPM3, TPM4, TPP1, TPP2, TPR, TPT1, TRA2A, TRA2B, TRAP1, TRAPPC1, TRAPPC3, TRAPPC5, TRAPPC6B, TRIM21, TRIM25, TRIM28, TRMT112, TRNT1, TSG101, TSLIG3A, TSLIG3B, TSN, TSNAX, TSPO, TST, TTC1, TTN, TTR, TUBA1A, TUBA4A, TUBB, TUBB1, TUBB3, TUFM, TWF1, TWF2, TXN, TXNDC12, TXNDC17, TXNDC5, TXNL1, TXNRD1, TXNRD2, TYMP, U2AF1, U2AF2, U2SURP, UBA1, UBA2, UBA3, UBA5, UBA6, UBA7, UBAP2L, UBE2D3, UBE2I, UBE2K, UBE2L3, UBE2M, UBE2N, UBE2O, UBE2V1, UBLCP1, UBQLN1, UBQLN2, UBR4, UBTF, UBXN1, UCHL3, UCHL5, UFC1, UFD1, UFL1, UFM1, UGDH, UGGT1, UGP2, UMPS, UNC13D, UNC45A, UPF1, UPF2, UQCR10, UQCRB, UQCRC1, UQCRC2, UQCRFS1, UQCRQ, UROD, USO1, USP14, USP15, USP5, USP7, USP9X, UTP20, UTRN, VAC14, VAMP8, VAPA, VAPB, VARS1, VASP, VAT1, VAV1, VBP1, VCAM1, VCL, VCP, VDAC1, VDAC2, VDAC3, VIM, VPS13A, VPS13C, VPS16, VPS18, VPS26A, VPS26B, VPS29, VPS33A, VPS35, VPS36, VPS41, VPS4A, VPS4B, VRK1, VTA1, VTN, VWA5A, VWF, WARS1, WAS, WASF2, WASHC4, WASHC5, WDFY3, WDR1, WDR37, WDR44, WDR77, WDR91, WIPF1, XPNPEP1, XPO1, XPO7, XRCC5, XRCC6, XRN2, YARS1, YBX1, YBX3, YKT6, YWHAB, YWHAE, YWHAG, YWHAH, YWHAQ, YWHAZ, ZC3HAV1, ZFYVE26, ZG16B, ZMPSTE24, ZNF207, ZYX
Column: 41467_2024_54643_MOESM4_ESM.xlsx-f-Spleen_Mapping-Unnamed_1

Paper: PMC11730317 (part 1 of 3)
